Paper: PMC6606640
Source: Rummagene, which extracts columns of genes from supplementary tables. Genes are given as human symbols even where the study used another organism, and not in the table's order.

Column: 41598_2019_45916_MOESM4_ESM.xlsx-Hoja1-Unnamed_3
Caption: set of known hemostasis proteins30 (19 cases that include FVIII and FIX, Supplementary Table **S3**)  Table S3
Genes (18): A2M APOH C1QBP F10 F11 F12 F2 F8 F9 GP1BA GP1BB GP5 GP9 KLKB1 KNG1 LRP8 PRCP SERPING1

Column: 41598_2019_45916_MOESM2_ESM.xlsx-Variants_used-Unnamed_4
Caption: complete list of mild/severe mutations used in this work is provided in Supplementary Table **S1**  Table S1
Genes (16): ARSA ARSB BTK CBS COL1A1 COMP F8 F9 GAA GALNS GBA1 GLB1 IDS MCCC2 MTM1 PAH
